Paper: PMC3210145
Source: Rummagene, which extracts columns of genes from supplementary tables. Genes are given as human symbols even where the study used another organism, and not in the table's order.

Column: pone.0027179.s001.docx-0-Gene_symbol
Caption: 480 (Roche) as described in [16]. Details of the primers used are reported in **Table S1**  Sequences of the primers used for RT-qPCR quantification. (DOCX)  Click here for additional data file
Genes (19): EXT1, LIMS1, YTHDF2, CHCHD1, QKI, TET3, RAI14, COX17, UBR3, PLEKHA5, SLC38A2, BRD3, EEF1A1, PTGES, SUMF1, ID2, PWWP2A, THBS1, SOWAHC
